Source: Rummagene, which extracts columns of genes from supplementary tables. Genes are given as human symbols even where the study used another organism, and not in the table's order.

Genes (9): ASIP, HERC2, IRF4, MC1R, OCA2, SLC24A4, SLC45A2, TYR, TYRP1
Column: 11357_2011_Article_9340.nxml--Protein
Caption: this test is less suitable for analysis of gene SNP sets. Nine of the **6**  Results of gene set analysis of telomere maintenance pathway gene SNP setsACDDKC1GAR1NHP2NOP10POT1TEP1TERCTERF1TERF2TERF2IPTERTTINF2

Genes (68): AKT1, AKT2, AKT3, BCL2L11, BCL6, CAT, CCND1, CCND2, CCNG2, CDKN1B, CREBBP, DEPTOR, EP300, FASLG, FOXO1, FOXO3, FOXO4, G6PC1, IGF1, IGF1R, IGF2, INS, INSR, INSRR, IRS1, IRS2, IRS4, KAT2B, MAPK1, MAPK10, MAPK3, MAPK8, MAPK9, MAPKAP1, MLST8, MTOR, PCK1, PHLPP1, PHLPP2, PIK3CA, PIK3CB, PIK3CD, PIK3R1, PIK3R2, PIK3R3, PPP2R5B, PRR5, PTEN, PTPN1, RBL2, RICTOR, SCP2, SGK1, SGK2, SIRT1, SIRT2, SIRT3, SKP2, SOCS1, SOCS3, SOD2, USP7, YWHAB, YWHAE, YWHAG, YWHAH, YWHAQ, YWHAZ
Column: 11357_2011_9340_MOESM3_ESM.xls-Table_S3A-Unnamed_3
Caption: Table S3A. Measured SNPs in the insulin/IGF-1 signaling pathway (XLS 92.0 kb)

Genes (12): ACD, DKC1, GAR1, NHP2, NOP10, POT1, TEP1, TERF1, TERF2, TERF2IP, TERT, TINF2
Column: 11357_2011_9340_MOESM4_ESM.xls-Table_S3B-Unnamed_3
Caption: Table S3B. Measured SNPs in the telomere maintenance pathway (XLS 15.5 kb)

Paper: PMC3543749
